Paper: PMC5925455
Source: Rummagene, which extracts columns of genes from supplementary tables. Genes are given as human symbols even where the study used another organism, and not in the table's order.

Column: mmc1.docx-0-Antigen
Caption: Supplementary material
Genes (18): ABL2, BCL6, CNTN2, DYSF, GLS2, GOLGA6L10, HCRT, HCRTR1, HCRTR2, MAP3K7, PDE8B, PLCG2, RTN4, RXRG, SCN5A, SETX, SOCS7, SOX11
